Gene lists read by software from the paper's tables and supplementary files (Rummagene). Names were converted to human gene symbols, whatever the organism studied; row order is not kept.

Genes (7): ABCA3, DLX3, KRT14, LAMP3, NGFR, TP63, TPRG1
Column: 41467_2025_59623_MOESM1_ESM.pdf-11-NAPSA

Genes (14): ABCA3, DLX3, KRT14, KRT5, KRT6A, LAMP3, NAPSA, NGFR, SFTPA1, SFTPA2, SFTPC, SFTPD, TP63, TPRG1
Column: 41467_2025_59623_MOESM7_ESM.xlsx-Sup_Fig_7-Unnamed_1

Paper: PMC12066730
